Paper: PMC4006270
Source: Rummagene, which extracts columns of genes from supplementary tables. Genes are given as human symbols even where the study used another organism, and not in the table's order.

Column: v1.xml-Table_1-Unnamed_3
Genes (7): ACYP2 MPHOSPH6 NAF1 RTEL1 STN1 TERT ZNF208
